Source: Rummagene, which extracts columns of genes from supplementary tables. Genes are given as human symbols even where the study used another organism, and not in the table's order.

Genes (12): ERAP2, HLA-DPA1, GSN, FCGR1A, SEMA3C, ADCY7, GABBR1, MAP4K1, CD37, PNPLA2, ST6GAL1, CKAP2
Column: medi-104-e43872.nxml-Table_1-Gene

Genes (220): KIFAP3, ANXA4, HLA-A, DUSP18, KYNU, NRBP2, C11orf21, IL1RAP, PNPLA2, ZNF814, CD274, RPS9, TFRC, MS4A1, SMG5, CD37, CLEC4D, HHEX, KIR2DL4, KHK, MARCHF2, ACOT4, TNPO3, DR1, PDXK, CLU, RNF122, THNSL2, ZNF23, GATAD2A, ZFP57, ZNF143, SHMT1, NOC3L, ADCY7, RAP1GAP, ZNF671, TEAD2, CYTIP, IER3, LCLAT1, JADE1, ATP10A, CALCOCO1, XPO7, COLGALT2, DHRS12, DNAJC13, HLA-E, RAB2B, DNAH1, LRRC8A, TREML1, RGMB, GABBR1, SRA1, TRIP4, TRIM27, KIAA0319L, BTN3A2, XRRA1, WWC3, ST6GAL1, BTNL9, MDC1, ATP6V1E2, LGMN, RHOT1, HLA-DPA1, POU5F1, MTHFR, PITPNM1, C12orf76, DAZAP2, OBI1, IL1B, PVR, TGFB1I1, VWF, PGS1, CLC, ZNF550, QTGAL, RAB31, GLIPR2, METTL4, CHN1, MCEMP1, GPAT3, LHFPL2, CNNM3, DPEP2, OXNAD1, VCL, DPYD, CTNND1, BASP1, SH3BP5L, ING2, ERAP2, CKAP2, PPTC7, LDLRAP1, LIAT1, TMEM140, RAD21, CLIC3, FCGR1A, JAG1, MAP4K1, SGPL1, MARK2, CEACAM19, RNASET2, ARK2C, PEDS1, EBPL, GSN, HDAC4, LYSMD2, TSKS, TSSC4, TRAP1, SRD5A3, JAM3, RNF144A, CSTA, CACNG6, ST3GAL5, FXYD5, SPSB1, KLHL6, ANKRD55, LPCAT1, WFS1, F2RL3, SCLT1, SMAP2, GABARAPL1, IP6K1, PTPRN2, POLR2E, CYP1B1, SLC7A11, ACO1, TCF7L2, ST6GALNAC1, ABHD4, RAB32, BHLHE40, C2orf92, DEF8, ATPAF1, NAPG, AASDH, BAZ2B, SLC25A16, BLK, GCSAM, FGD2, FKBP1A, S1PR4, CPA3, HLA-F, MACF1, RPH3A, CCS, PSMB9, PKD2, ECI2, H6PD, STX8, PPAT, CCNB1IP1, TMEM219, NFKBIA, HEXIM2, NT5C2, RAB38, GPR180, JARID2, ZNF551, TAP2, C12orf75, RHD, SNPH, HVCN1, POLR2J3, CACNB4, SH2B2, SLC11A1, BRD7, FAM110A, PGAP3, ZG16B, LDB2, SETD9, CAPN12, KCTD7, ZSCAN18, BATF2, SCARF1, PPP3R1, FNIP1, ZNF135, POMZP3, LTB4R, R3HDM4, IGF2R, ZNF329, SEMA3C, ADSS2, GNAI3, ENPP2, TAX1BP3, CD320, CYP4F22, PDGFRB, GATA2, SAT2
Column: medi-104-e43872-s001.xlsx-supplementary_table_2-Unnamed_3

Paper: PMC12385112
